Paper: PMC3306779
Source: Rummagene, which extracts columns of genes from supplementary tables. Genes are given as human symbols even where the study used another organism, and not in the table's order.

Column: 401_2011_Article_922.nxml--Antigens
Caption: level of hierarchical structure that will be designated the subtypes of the subgroups (Fig. **1**)  Antibodies used for immunohistochemical assignment of medulloblastoma subgroup affiliationCTNNB1 (nuclear)DKK1SFRP1GLI1GAB1FILAYAP1NPR3Group CKCNA1
Genes (7): YAP1, GLI1, NPR3, DKK1, SFRP1, KCNA1, GAB1
